Paper: PMC8442741
Source: Rummagene, which extracts columns of genes from supplementary tables. Genes are given as human symbols even where the study used another organism, and not in the table's order.

Column: jop-162-2486-s001.xls-Sheet0-Symbol
Caption: SUPPLEMENTARY MATERIAL
Genes (552): ACKR1 ACTMAP ADAM11 ADAM23 ADCY5 ADGRA1 ADGRB1 ADGRB2 ADGRL1 ADH1C ADRA2C AFF3 AGAP2 AGAP3 AHNAK AKIRIN2 AKT1S1 AKT3 ALCAM ALDH3B1 ALOX5AP AMIGO1 ANK1 ANKRD13B ANKRD52 ANO8 ANXA1 ANXA3 AOPEP AP2A1 APBA1 ARHGAP19 ARHGAP23 ARHGDIB ARID1B ARL8A ASIC2 ASPNAT ATN1 ATP1A3 ATP1B1 ATP2A2 ATP2B4 ATP8B4 ATXN2 ATXN2L AUTS2 B4GALT6 BACH2 BAG3 BAHCC1 BAHD1 BASP1 BCAR1 BCR BEGAIN BICD2 BICDL1 BMPR1B BMX BPTF BRD2 BRI3BP BRSK1 BRSK2 BSN C2CD2L C2CD4C C3orf80 CACNA1A CACNA1C CACNA1E CACNA1H CACNA1I CACNA2D2 CACNB1 CACNB3 CACNG7 CADM3 CAMTA2 CAPN1 CAPN11 CAPN15 CARM1 CARMIL2 CARMIL3 CASC3 CASKIN1 CASZ1 CAV2 CCDC6 CCDC92B CCN2 CCNK CD47 CD74 CDC42BPB CDH2 CDH24 CDH4 CDK13 CDK14 CDK5R2 CELSR3 CEP170B CHD3 CHD5 CHPT1 CIART CIC CLEC5A CLINT1 CLIP2 CMIP CNNM1 CNNM4 CNOT11 CNTNAP1 COBL COL1A2 CPEB3 CPNE9 CRTC1 CSK CSNK2A2 CTXN1 CUX2 CX3CR1 DCBLD2 DCXR DGKZ DIP2C DLG4 DLG5 DLGAP3 DLGAP4 DMWD DNM1 DNM3 DOC2B DOCK5 DPYSL5 DRP2 DTX3 DYRK1B E2F3 ECSCR EEF1A2 EEIG2 EFNA5 EIF3I EIF4G1 ELAVL3 ELFN1 ELFN2 EMILIN2 EML6 ENAH EPB41L1 ESAM ESR1 EVL F13A1 F5 FAM117B FAM120A FAM193A FAM219A FAM78B FAXC FBXL16 FBXL18 FBXL19 FBXO11 FBXO41 FCGR2B FCHO1 FGR FHIP1B FNDC5 FOXJ1 FOXK2 FURIN FXR2 FZD4 GABBR1 GABBR2 GABRG3 GAN GDF11 GFOD1 GGA1 GGA3 GJB1 GLG1 GNAL GNAO1 GNAQ GNG4 GPC1 GPR26 GPRIN1 GREB1L GRIK5 GRIN3A GRIP2 GRK2 GSDMD GSG1L GSK3A H1-10 H2AX HABP4 HCN2 HCN3 HCN4 HIF3A HIPK3 HIVEP3 HNRNPUL2 HOXD9 HP HS3ST4 HS6ST1 HS6ST3 HSF4 HTR7 HYCC1 ICE1 ID3 ID4 IFFO1 IGLON5 IGSF6 IGSF8 IL17RB IL18RAP IL34 INA INSM1 INSYN1 IQSEC3 IRF2 ISLR2 ITGAM JAG2 JAM3 JPH3 JPH4 KAT2A KCNB1 KCNC2 KCNC3 KCNC4 KCNH2 KCNK12 KCNK3 KCNQ2 KCNS1 KCTD17 KDM2A KHSRP KIAA1217 KLC2 KLF5 KLHL29 KPNB1 KSR2 LARGE1 LARP1 LGI2 LILRB3 LIMK1 LIMS2 LINGO1 LONRF2 LRFN1 LRFN3 LRFN4 LRIG1 LRP3 LRRC73 LRRC75B LY6H MAGI3 MAL MAP3K10 MAP3K5 MAP3K9 MAP7D1 MAPT MARK1 MARK4 MAST1 MAZ MBP MCEMP1 MCHR1 MED12L MED25 MEF2D MEX3D MFHAS1 MFSD12 MGAT4B MIDN MINK1 MNT MPPED1 MPPED2 MTA1 MTCL1 MTCL3 MYPOP NACC1 NALF2 NANOS1 NCAM2 NCF4 NCKAP5L NCMAP NCOR2 NECTIN1 NEDD4L NEURL1 NFAM1 NFIC NHSL3 NLGN2 NMNAT2 NOG NOL10 NPEPPS NPR2 NR1D2 NRXN1 NRXN2 NUMBL NYAP1 ODC1 OGN OLFM1 OSMR OTUD7A PACSIN1 PALM PANX2 PAQR9 PARP4 PARVB PCBP2 PCDH17 PCSK1N PDE10A PDZD8 PECAM1 PEG10 PGBD5 PHF1 PIANP PIP4K2B PIP5K1C PITPNM2 PITPNM3 PLD5 PLP1 PLPPR2 PLXNC1 PMP22 POLR2L POU4F1 PPM1E PPM1H PPP1R37 PPP1R3E PPP1R9B PPP2R2A PPP2R2C PPP3CA PPP3CB PRDM12 PRDM2 PRDM8 PRKCA PRKCE PRKG2 PRKX PROM2 PRPF40B PRR12 PRR36 PRRC2A PRTN3 PSD PTGIS PTPN23 PTPRN PTTG1IP R3HDM2 RAB14 RAB6B RAI1 RAPGEF6 RAPH1 RERE REXO1 RGCC RGMB RHOBTB3 RIMBP2 RIMS1 RIPOR1 RNF126 RNF150 RNF19B RNF208 RNF44 RTN4 RTN4R RUSC2 RYBP SAMD14 SBK1 SCAF4 SCN1B SCN2B SCN5A SCN8A SCRT1 SDK2 SELENBP1 SELL SEMA4F SEPTIN5 SETD1A SH3TC2 SHANK1 SIX1 SKOR2 SLC25A45 SLC2A13 SLC36A1 SLC8A2 SLC9A3 SLC9A5 SLITRK3 SLITRK5 SMAP1 SMARCD1 SNCB SOBP SOCS7 SORCS3 SORL1 SOS1 SPIRE2 SPNS2 SPOCK1 SPTBN4 SRCIN1 SRGAP1 SRRM4 SRRT SSBP3 SSTR4 STK39 STXBP1 SV2A SYN1 SYN2 SYNC SYNGR1 SYNRG SYT7 SYVN1 TAOK3 TBC1D22B TBKBP1 TBX3 TENT4A TESK1 THEM6 THRA THSD7A TLK1 TLX3 TMEM132A TMEM145 TMEM151A TMEM151B TMEM158 TMEM178B TMEM259 TMEM8B TMEM94 TNK2 TPBGL TREML2 TRIM67 TRIM9 TRMT1L TRPM2 TTBK1 TTYH3 TUB UBAP2 UBE2M UBE2QL1 UBE2R2 UBQLN1 UBQLN2 UGGT1 ULK1 UNC13A USP25 USP31 USP7 VAMP2 VASH1 VAT1 VEGFB VIM VSTM2L VWA7 WASF1 WASF3 WBP11 WIPF1 WIPF2 WIPF3 WIZ WNK1 WNK2 XPO7 ZBTB11 ZBTB7A ZCCHC14 ZDHHC14 ZDHHC18 ZFHX2 ZFHX3 ZFTA ZMAT3 ZMIZ1 ZMIZ2 ZNF318 ZNF385A ZNF575 ZNF598 ZNF609 ZSWIM6 ZSWIM8
